Gene lists read by software from the paper's tables and supplementary files (Rummagene). Names were converted to human gene symbols, whatever the organism studied; row order is not kept.

Genes (5): EHMT1 KDM4C KDM5C KMT2C PHF8
Column: v1.xml--Gene

Paper: PMC4082330
